Gene lists read by software from the paper's tables and supplementary files (Rummagene). Names were converted to human gene symbols, whatever the organism studied; row order is not kept.

Genes (7): LATS2 KLF2 TIMP2 IFI27 HMGA2 METTL3 GAPDH
Column: 41419_2022_Article_5050.nxml--Gene
Caption: method. The sequences of the primers used in this study was listed in Table **1**  The primers sequences of qRT-PCRSNHG17METTL3P27HMGA2LATS2KLF2TIMP2U6GAPDH

Paper: PMC9334586
